Paper: PMC12228981
Source: Rummagene, which extracts columns of genes from supplementary tables. Genes are given as human symbols even where the study used another organism, and not in the table's order.

Column: v1.xml-Table_1-Correlation_with_MASH_score_in_human_livers
Genes (69): ABCA8, ACE, ADGRF1, ANXA2, ANXA5, ARHGAP22, BICC1, CADM4, CAPG, CCDC120, CD63, CD74, CD83, CES1, CES3, COL1A1, COL1A2, COL3A1, COL6A3, COX19, CSAD, CX3CR1, CYP3A4, DBN1, DEFB1, DHRS9, DOP1B, EDA, ELMO1, ELN, ELOVL7, EMP1, F11, FBLIM1, GPRC5B, GRAMD1B, HHIP, HLA-DQA1, HLA-DQB1, HLA-DRB1, HLA-G, IFI27, KRT8, LGALS1, LIFR, LRRC14B, LRRC39, MEGF6, MFGE8, MYOF, NRG1, OLFM2, OSBPL3, PKHD1, PMEPA1, PRDM1, RAB11FIP5, RHBDF1, S100A11, SCD, SEMA4D, SERPINA3, SLC7A11, SLCO2A1, SOX4, SYNPO, TPST1, UBD, ZNF532
